Paper: PMC5131502
Source: Rummagene, which extracts columns of genes from supplementary tables. Genes are given as human symbols even where the study used another organism, and not in the table's order.

Column: 13046_2016_Article_468.nxml--Gene_name; 13046_2016_Article_468.nxml--Gene_symbol
Caption: The differential expression (DE) revealed by RNA-Seq analysis was confirmed via RT-qPCR for **2**  Relative expression level of Psoralen group over that Control groupKRTAP2-3FOSL1MMP1MYPNENSG00000231826.1ALPPENSG00000237862.1LRRC15TMEM40ALPLTMEM200ALCE2ASIRPB1SESN3PEAR1HSD17B6ENSG00000261159.1INHBAARNT2IGFN1RXFP4
Genes (18): ALPL ALPP ARNT2 FOSL1 HSD17B6 IGFN1 INHBA KRTAP2-3 LCE2A LRRC15 MMP1 MYPN PEAR1 RXFP4 SESN3 SIRPB1 TMEM200A TMEM40
